Paper: PMC10727363
Source: Rummagene, which extracts columns of genes from supplementary tables. Genes are given as human symbols even where the study used another organism, and not in the table's order.

Column: pgen.1011083.s003.xlsx-GenotypedSites-Intersecting_Ensembl_Dog_Genes; pgen.1011083.s003.xlsx-GenotypedSites-Unnamed_9
Caption: reference and 8 additional insertions were obtained in non-reference discoveries briefly described above [21] (**S1 Table**)  Summarization of Fc1(a) loci and properties in the study.Information for Fc1(a) loci used in this study including ORF presence and gene intersections. The coordinate positions given are relative to CanFam3.1.(XLSX)  Click here for additional data file
Genes (6): APOA1, CDH1, EXT1, MYO16, PRKG1, WDFY4

Column: pgen.1011083.s003.xlsx-GenotypedSites-Unnamed_10
Genes (8): APOA1, CDH1, EXT1, KIF2B, MYO16, PRKG1, PSAP, WDFY4

Column: pgen.1011083.s003.xlsx-GenotypedSites-Unnamed_11
Genes (11): APOA1, ARSF, CDH1, EED, EXT1, KIF2B, MYO16, PCDHAC2, PRKG1, PSAP, WDFY4
